Paper: PMC13625386
Source: Rummagene, which extracts columns of genes from supplementary tables. Genes are given as human symbols even where the study used another organism, and not in the table's order.

Column: 13073_2026_1763_MOESM2_ESM.xlsx-Table_S3-Table_S3_Cell_cycle_genes_Tirosh_et_al_2016
Genes (97): PRIM1, TPX2, RAD51AP1, ECT2, AURKB, SLBP, EXO1, KIF23, GMNN, TYMS, G2E3, KIF11, CLSPN, CHAF1B, TTK, MCM2, HMMR, MCM4, NEK2, MCM5, DTL, CKAP2L, RRM2, TACC3, PCNA, BUB1, CENPE, ANP32E, JPT1, NCAPD2, CASP8AP2, TUBB4B, DLGAP5, SMC4, MKI67, BIRC5, DSCC1, HELLS, NUF2, RFC2, CKS1B, CDC20, HMGB2, CKAP2, AURKA, HJURP, RAD51, NUSAP1, CDC6, NASP, CTCF, CDC25C, PSRC1, CDK1, UHRF1, CENPF, USP1, TMPO, FEN1, CKAP5, UBE2C, GINS2, CKS2, CENPA, PIMREG, KIF2C, CCNB2, KIF20B, RPA2, WDR76, MCM6, POLA1, CCNE2, CDCA2, POLD3, MSH2, CDCA8, ANLN, UNG, GTSE1, LBR, CDCA7, RRM1, CENPU, GAS2L3, NDC80, BRIP1, TIPIN, CBX5, UBR7, CDC45, E2F8, CDCA3, TOP2A, ATAD2, BLM, RANGAP1

Column: 13073_2026_1763_MOESM2_ESM.xlsx-Table_S4-Table_S4_Resistant_gene_signature
Genes (98): CPE, SEC11C, NFIB, TCF4, SNRPB, COXFA4L2, RACK1, PGF, TUBB, PCNA, RGS16, CKB, ACYP1, STMN1, CDKN2C, SCPEP1, DDX39A, RBIS, TYMS, SFPQ, TUBA1B, DYNLT1, CFAP298, NUSAP1, NOP56, COPS3, UBA2, SNRPB2, HES6, COTL1, FAM111B, DNMT1, IRX2, HMGB2, MAFB, H4C3, UQCC2, PSIP1, TUBB4B, MRPS26, CA9, MYC, TUBB2B, AQP3, TMEM97, CIAO2B, AVP, HMGB3, NKX2-1, ASF1B, GGCT, FABP5, CYB5A, H2AZ1, KIF19, SOX4, CENPV, USP1, ENO1, NASP, TUBA1C, CCT5, SEPTIN7, MARCKSL1, SEPTIN11, BRIX1, GINS2, BNIP3, HMGN2, RPS10, MICOS10, FABP7, NEB, TLE5, ASCL1, SIX1, MICOS13, GMNN, ALDOA, TOP2A, SOX2, SRM, PRDX2, HNRNPM, INSM1, PAFAH1B3, CXCL17, PTTG1, UBE2T, TUBA1A, SCG3, ILF2, NME1, LMO2, CAMK2B, SNRPG, PLIN2, EIF4A3

Column: 13073_2026_1763_MOESM2_ESM.xlsx-Table_S5-Table_S5_Upregulated_genes_in_resistant_cancer_cells
Genes (249): RGS16, MBIP, PSMA3, BARD1, MACROH2A1, SMIM26, SHD, NAA20, EEF2, NKX2-1, SNRPF, LMNB1, MRPL18, HNRNPA0, REC8, SEC11C, LDHB, CCT6A, NDUFS6, CNKSR3, HAUS1, BEX1, PMF1, TOP2A, H4C3, UBB, TLE5, CIAO2B, TUBB, HSBP1, SEPTIN7, PLIN2, ACTL6A, ASF1B, CFAP298, KCNMA1, GGCT, NUDC, BNIP3, HNRNPR, HES6, TUBG1, HMGB3, POLR2C, STOML2, PCNA, STMN1, COPS3, NFIB, NEUROD1, CXCL17, HAX1, SNRPB, CLDN18, HMGN5, CKB, FBL, CACNA1A, ATP5IF1, NEB, SLC25A6, SCG3, MAFB, PITHD1, UBA2, PRMT1, RPRM, LHX1, MCM7, NOP56, MAZ, FAM111B, SOX11, NSFL1C, CENPF, MED10, RACK1, NXPH4, RBIS, CCT8, KIF19, SNRPE, HNRNPM, TCF4, BASP1, CCT5, TYMS, PTTG1, PSMF1, SNRPG, DNAJC8, KPNB1, APEX1, FABP7, LMO2, SOX2, SMC3, TUBA1B, MAP1B, ACAT2, MARCKSL1, SCPEP1, SMC4, SNRPB2, CCNB2, PTBP1, SLIRP, ID3, RBMX, IRX2, IGFBP2, FEN1, GNG4, PSIP1, CYB5A, RFC4, BRIX1, SLC36A4, USP1, PMAIP1, MYLIP, PRDX2, DNAJA1, SF3B6, ACYP1, HAPLN1, RAB3B, SRM, PARP1, CELF4, TMEM11, GMNN, KPNA2, AQP3, PAFAH1B3, CDT1, CPE, HNRNPAB, TUBA1C, HNRNPUL1, DDX39A, SIX1, CA9, ENO1, VBP1, PGF, SFPQ, RPS10, UBE2T, DYNLT1, BAZ1A, H2AZ1, SAE1, RALYL, NASP, MRPS26, SEPTIN11, MYC, AVP, AZGP1, TRMT6, HMGB2, NUCB2, HMGN2, PCMT1, COTL1, TMEM97, KIF22, SRSF3, NHLH1, SKA2, TPGS2, COPS9, DEK, PIN1, KIF1A, XRN2, RPL7L1, CCT2, INSM1, HLA-DRB5, DNMT1, EIF4A3, MRPL36, COXFA4L2, MRPL54, CAMK2B, CALR, RRAGA, TCP1, SOX4, CALML3, CDKN2A, IDH3B, H2AX, PSMB3, SNRPC, FABP5, MEA1, MAD2L2, RPL27, RO60, CCER2, FKBP1A, ATP6V0D1, ESF1, SEPTIN9, ILF2, PTP4A1, CITED2, ASCL1, NDUFB6, U2AF1, UBE2S, MZT2A, SRSF7, LSM7, ZWINT, BRD2, CDKN2C, TXNL1, TUBA1A, ALDOA, TBCC, ACAA2, CENPV, UBE2C, MICOS13, ZIC2, GADD45G, GINS2, TUBB2B, NSD3, TFAP2B, EIF3G, TRIM28, PDCD5, NARF, MICOS10, TUBB4B, SNRPD1, ATP5PO, NME1, UQCC2, TTC3, PSMC4, YTHDF2, TOMM40, NUSAP1

Column: 13073_2026_1763_MOESM2_ESM.xlsx-Table_S6-Table_S6_Downregulated_genes_in_resistant_cancer_cells
Genes (239): PDZK1IP1, SLK, DDIT4, TRIM29, FGF2, TNFRSF6B, RAB11FIP1, AP1S3, CFH, MSLN, ADAM9, CD63, ERO1A, OGA, PPDPF, EMP3, SLC20A1, CD59, MBOAT2, ITPRID2, TXNIP, LAMC2, NICOL1, DSC2, KLK6, G0S2, ASAP2, ANXA1, KRT17, CLDN1, S100P, LRRC8A, S100A6, TSPAN3, SYPL1, S100A16, MUC1, NPC2, PSCA, ITGAV, BHLHE40, GNG10, C19orf33, ITGB6, MBNL2, CD9, EHF, SELENOM, ADD3, SLPI, ITGB1, CRIP1, DEPP1, PLAAT4, FAM3C, MT-ND4L, MIF, KRT7, TCN1, SH3YL1, RNASEK, TMBIM4, MAL2, GABARAP, AHNAK, UBE2H, CD151, REEP3, LY6D, PRSS23, ISG20, FAT1, AGR2, KRT16, IL18, TSPO, SERPINB1, LCN2, CTSE, SDC4, RPL17, COL17A1, CD46, CMTM7, GSTP1, TLE5, ANXA2, CST3, MYL12A, ARPC5, SEPTIN2, EEF1G, CLTB, GPX2, PLEC, SELENOW, COXFA4L3, CAV2, MT-ND5, IQGAP1, MMP7, MET, APLP2, IGFBP3, ANXA4, MELTF, MUCL3, GSN, EFNA1, PLAUR, CCND1, F3, SPTBN1, CAPN2, ASPH, HSPB1, CD81, SEPTIN7, HSPA6, CIB1, ITGB4, SEMA4B, ABHD17C, TM9SF3, TMEM265, RHOC, TMPRSS4, IGFBP4, DSG3, SERPINB6, MPZL2, CAV1, ATP6V0E1, RRAS, LGALS3, MICOS10, S100A10, PMEPA1, TM4SF1, MSMO1, SMIM22, TSPAN1, RIOK3, CAST, SYNGR2, GUK1, GPRC5A, SLURP2, CTSH, LGALS4, NECTIN4, LAD1, TSPAN8, CTSD, KLK10, CLIC3, PSAP, CEACAM6, KRT19, SLCO1B3, VMP1, SYT8, TMEM141, SERPINA3, AKAP13, ITM2B, CD47, S100A4, PTTG1IP, LY6E, DCBLD2, TIMP2, ITGA6, PLAAT3, LAMB3, IFITM3, GSTK1, CIAO2B, LPP, ARL14, TGM2, DSG2, CXCL5, POLD4, BLVRB, TM4SF4, ANXA3, ATP6V0C, NRP2, AREG, RPS17, S100A14, NME2, IGFBP6, LAMA3, PTBP3, FXYD3, MXRA5, MMP28, PHLDA2, OCIAD2, MYL12B, HSPA1A, BIRC3, SQSTM1, PERP, LMO7, CAMK2N1, RHOD, MUC16, ITGA2, AHNAK2, EPS8, BRI3, MYOF, FXYD5, SLC39A4, SACK1A, ALDH1A1, ANKRD10, DST, TACSTD2, S100A11, TMBIM1, VAMP8, CTNND1, SLC6A14, H2AJ, DNAJB1, EMP1, CD55, TIMP1, CDA, TFPI, UGCG, TPM4, IGFBP7, DHRS9, NAMPT

Column: 13073_2026_1763_MOESM2_ESM.xlsx-Table_S7-Unnamed_1
Genes (33): GSTM1, AKT2, BRCA1, DPYD, MET, TOP2A, GSTP1, ABCC2, PIK3CA, MCAT, AKT1, BRCA2, CDA, RRM2, YAP1, ABCB1, TP53, ALDH1A1, ABCG2, TUBB3, MAPT, TYMS, ESR1, XPA, ERCC1, RRM1, BCL2, XRCC1, MGMT, DHFR, KRAS, XPC, SLC19A1
